Source: Rummagene, which extracts columns of genes from supplementary tables. Genes are given as human symbols even where the study used another organism, and not in the table's order.

Genes (6): BRCA1 CENPA DNMT1 E2F7 LMNB1 NCAPG
Column: Table2.docx-0-Gene_names
Caption: Click here for additional data file

Genes (8): CAD HDAC10 JDP2 LDLR PDGFRA POLA2 SREBF1 STAT1
Column: pore-28-1610267.nxml--Gene
Caption: (0.108) + [Expression level of SREBF1 * (0.008)] + [Expression level of STAT1 *(−0.009)] (**Table 3**)  Multivariate cox analysis to develop a prognostic index based on these differentially expressed DNA damage repair genesCADHDAC10JDP2LDLRPDGFRAPOLA2SREBF1STAT1

Genes (22): ATXN1 CAD CDCA2 CDK5R1 FOXM1 HDAC10 HDAC4 ISG15 JDP2 LATS2 LDLR MT1A NEIL3 ORC1 PBK PDGFRA POLA2 RRM2 SREBF1 STAT1 TACC1 THBS1
Column: Table1.doc-0-Gene_names
Caption: Click here for additional data file

Paper: PMC9172279
